Paper: PMC6470828
Source: Rummagene, which extracts columns of genes from supplementary tables. Genes are given as human symbols even where the study used another organism, and not in the table's order.

Column: ijms-20-01419.nxml--Gene_Expression_Changes_after_Transwell_Co-Culture_with_obASCs
Caption: genes upregulated by obASCs and 4 genes downregulated after co-culture with obASCs (Figure 3, **Table 1**)  PCR array fold changes of genes upregulated (red arrow) and downregulated (green arrow) by obASCs in ER WT (MCF7) and ER MUT (PDX-derived WHIM43) cells. This table demonstrates the specific genes and fold changes in gene expression after 96-h Transwell co-culture with pooled donors of obASCs. PCR arrays were conducted with an n = 1 for each conditionGene NameABCB1CTNNB1CTSDMKI67MUC1NME1PTENSERPINE1VEGFA
Genes (30): ABCB1 ADAM23 ATM CCNA1 CCND2 CDH13 CDKN1C CDKN2A CSF1 CST6 ESR2 GLI1 GSTP1 HIC1 IGF1 IGFBP3 IL6 KRT5 MMP2 PGR PLAU PTGS2 PYCARD RARB SERPINE1 SFRP1 SNAI2 TFF3 TGFB1 TWIST1

Column: ijms-20-01419.nxml--Unnamed_3
Genes (9): ABCB1 CTNNB1 CTSD MKI67 MUC1 NME1 PTEN SERPINE1 VEGFA
